Gene lists read by software from the paper's tables and supplementary files (Rummagene). Names were converted to human gene symbols, whatever the organism studied; row order is not kept.

Genes (1124): AACS, AAMDC, AARS1, AARS2, ABAT, ABCA5, ABCB8, ABCB9, ABCC8, ABCF3, ABCG2, ABHD11, ABHD12, ABHD16A, ABRACL, ACAA1, ACAD11, ACADL, ACADS, ACADSB, ACADVL, ACO1, ACOT1, ACOT11, ACOT2, ACOT7, ACOT8, ACOX2, ACOX3, ACP1, ACP6, ACSF3, ACSL6, ACSS1, ACSS3, ACTR1B, ACY3, ACYP1, ADA, ADAM10, ADAM15, ADCK1, ADCY2, ADCY9, ADH5, ADHFE1, ADO, ADPRHL1, ADSL, ADSS1, ADSS2, AGA, AGAP1, AGFG2, AGMAT, AGPAT1, AGPAT3, AGRN, AHNAK2, AHSG, AIF1, AK3, AK5, AKAP12, AKR1B1, AKR1C3, ALAD, ALDH18A1, ALDH1B1, ALDH1L1, ALDH4A1, ALDH5A1, ALDH9A1, ALDOC, ALG1, ALG12, ALG8, ALKBH4, AMACR, AMPD3, AMZ2, ANKFY1, ANKRD16, ANKRD27, ANXA11, ANXA3, AP2A1, AP2A2, AP5M1, APIP, APMAP, APOL2, APPL2, APRT, ARHGAP25, ARHGAP44, ARHGEF11, ARHGEF18, ARHGEF25, ARL2, ARL3, ARL6IP5, ARRB2, ARSA, ART3, ARVCF, ASNS, ASPA, ASRGL1, ASS1, ATAD3A, ATG4B, ATG7, ATIC, ATP1B3, ATP23, ATP5MJ, ATP5PO, ATP8A1, ATPAF1, ATPAF2, ATXN3, B3GLCT, BAALC, BAG5, BAIAP3, BBOX1, BCAN, BCHE, BCS1L, BDH1, BDH2, BHMT, BID, BLOC1S2, BLTP3A, BLTP3B, BLVRA, BLVRB, BMPER, BPHL, BST2, BTN2A1, BTN3A1, BTN3A3, C15orf40, C19orf53, C1QBP, C1S, C2CD2, C2orf76, C4orf33, CA4, CAB39L, CACNB3, CALCOCO1, CAMK4, CAMKK2, CAND2, CAPG, CAPN2, CAPN5, CAPN7, CARD19, CARHSP1, CARMIL1, CARS2, CASP7, CASTOR1, CAT, CBR1, CCDC124, CCDC50, CCDC6, CCDC88A, CCDC91, CCM2, CD109, CD151, CD274, CD38, CD59, CD82, CDC37L1, CDC42BPA, CDC42BPB, CDH13, CDH20, CDH4, CDK18, CDK5, CEND1, CEP170B, CEP41, CERS1, CERS4, CES1, CFAP410, CFAP418, CHCHD7, CHD1L, CHID1, CHKB, CHL1, CHMP1A, CHMP4A, CHN2, CHORDC1, CISD1, CISD3, CLGN, CLIP2, CLYBL, CMPK1, CNDP1, CNDP2, CNNM2, CNPY4, CNRIP1, CNTN2, CNTN5, COA6, COA7, COL18A1, COLEC12, COMT, CORO2A, CORO7, COTL1, COX20, COX7A1, CPLX1, CPLX2, CPM, CPNE1, CPNE2, CPNE7, CPPED1, CPT1C, CPT2, CPVL, CRELD1, CRELD2, CRIP1, CRMP1, CRYL1, CRYM, CRYZ, CSE1L, CTBS, CTPS1, CTSB, CTSC, CTSH, CTSZ, CTTNBP2NL, CUL9, CYB5R1, CYB5R3, CYBRD1, CYLD, CYP4F11, D2HGDH, DAAM1, DAGLB, DAP, DBNL, DBT, DCAKD, DCPS, DCXR, DDT, DDX18, DEPDC5, DEPTOR, DGKA, DGKQ, DGLUCY, DHODH, DHRS1, DHRS11, DHRS4, DHTKD1, DIAPH1, DIP2A, DISP2, DKK3, DLD, DLG1, DLGAP2, DMWD, DNAJA4, DNAJB1, DNAJB4, DNAJC11, DNAJC30, DNAL1, DNLZ, DNM1, DNPH1, DOC2A, DOCK4, DPCD, DPP3, DPP7, DPYSL4, DTNBP1, DTYMK, DUSP19, DUSP23, DUSP3, DUT, ECHS1, ECI1, EEA1, EFEMP1, EFHD2, EFL1, EIF1AD, EIF2A, EIF2AK4, EIF2B5, ELP1, EMILIN2, ENDOD1, ENGASE, ENO1, ENOSF1, ENPP4, ENPP6, ENTPD2, EPB41L2, EPB41L3, EPHX2, EPN1, EPS8L2, ERAP1, ERC1, ERCC2, ERGIC1, ERICH3, ERLIN1, ESD, ETFDH, ETFRF1, ETHE1, EZR, F12, FAAH, FAH, FAHD2B, FAIM2, FAM107B, FAM131B, FAM162B, FAM171A1, FAM185A, FAM81A, FAS, FASTKD4, FBLN7, FBP1, FBXL18, FBXO2, FBXO22, FBXO6, FCER1G, FDPS, FDX2, FDXR, FECH, FER, FGD4, FGGY, FHIP2B, FHIT, FHL2, FKBP1A, FLNC, FLOT2, FMNL2, FN3K, FN3KRP, FNBP1, FOLH1, FOXRED2, FRRS1L, FSCN1, FSD1, FSD1L, FUCA2, FXN, GAA, GAK, GALK1, GALM, GALT, GANAB, GAPDH, GART, GAS7, GBA2, GCAT, GCDH, GDA, GDPD5, GDPGP1, GFM2, GGACT, GGCT, GHDC, GIMAP4, GLB1, GLDC, GLRX, GLRX5, GM2A, GMPS, GNAZ, GNG8, GNPAT, GNPDA1, GOLGA7, GPC5, GPCPD1, GPD1L, GPR180, GPSM1, GPX1, GPX4, GRHPR, GRN, GRWD1, GSDMD, GSDME, GSN, GSPT1, GSR, GSTM1, GSTM2, GSTM3, GSTM4, GSTM5, GSTO1, GSTP1, GSTT2B, GSTZ1, GXYLT1, GYS1, H6PD, HAAO, HACE1, HACL1, HACL2, HAGH, HBQ1, HDDC2, HDDC3, HDHD3, HDHD5, HEBP1, HEXB, HGH1, HIBADH, HIBCH, HID1, HIKESHI, HINT2, HINT3, HIP1R, HK1, HLA-A, HLA-B, HLA-E, HMBS, HMGCL, HMGCLL1, HMGN1, HOGA1, HOMER3, HOPX, HP, HPR, HRG, HSD17B12, HSD17B4, HSDL2, HSPA1A, HTATIP2, HTT, HYI, IARS2, IBA57, ICA1L, IDH3A, IDNK, IDUA, IFI16, IFI27L2, IFI30, IFIT2, IFT27, IGLON5, IMMT, IMPA1, INF2, INPP1, INPP5A, IQGAP1, IQSEC1, IRAG1, IRAG2, ISCU, ISOC1, ISOC2, IST1, ITGA2, ITGB5, ITIH3, ITPA, IVD, JAKMIP1, JMJD6, JMJD7, JPT2, KANK3, KCNJ10, KCNJ11, KCNJ9, KCNN3, KCNQ2, KCTD2, KCTD21, KCTD8, KDSR, KHK, KIAA0513, KIAA0930, KIF21B, KLHL26, LACTB, LACTB2, LBP, LCLAT1, LDAF1, LDAH, LETMD1, LGALS8, LHPP, LMBRD2, LMF2, LMNB1, LMOD1, LNPEP, LNPK, LONP1, LPCAT1, LPCAT2, LPIN1, LRPAP1, LRPPRC, LRRC20, LRRC47, LRRFIP1, LSP1, LSS, LYPLAL1, LYRM4, LYRM9, LZTFL1, MACF1, MADD, MAN2B1, MAP1S, MAP2K4, MAP3K6, MAP6, MAPK3, MAPRE1, MAPRE2, MAVS, MBLAC2, MBOAT7, MCCC1, MCTP1, MCUR1, MDH2, ME2, ME3, MEAK7, MECR, MELTF, MESD, METTL26, MFN2, MGMT, MGST1, MGST2, MICAL1, MICU3, MIMS2, MINDY1, MIPEP, MLEC, MMAA, MOCS1, MOGS, MON1B, MOXD1, MPI, MPRIP, MPST, MPZ, MRAS, MRE11, MRGPRF, MRI1, MRM3, MRPL1, MRPS24, MRPS27, MRS2, MSRA, MSTO1, MTAP, MTARC1, MTCL3, MTERF4, MTHFD1, MTHFR, MTHFS, MTIF2, MTIF3, MTRR, MTX3, MUL1, MVD, MVK, MXRA7, MYH14, MYH9, MYO5A, MYO5C, MYOM2, MYORG, NAA80, NAAA, NADK2, NAGK, NANS, NAPB, NAPG, NARS1, NAXD, NCALD, NCEH1, NDRG1, NDRG4, NDUFAF1, NDUFAF2, NDUFAF7, NDUFV3, NECAB2, NECTIN1, NEK7, NENF, NFU1, NHERF2, NHLRC2, NIPSNAP2, NIT2, NLRX1, NME1, NMNAT3, NMRAL1, NMRK1, NMT2, NNT, NPLOC4, NPM2, NQO1, NQO2, NRIP2, NRP2, NSF, NSFL1C, NSUN2, NT5C1A, NT5DC2, NT5DC3, NUBPL, NUCB2, NUDC, NUDCD1, NUDCD3, NUDT14, NUDT6, NUDT9, NUMB, OAS1, ODR4, OGFR, OPA1, OPLAH, OPTN, ORM2, OSCP1, OSGEP, OXA1L, OXNAD1, P2RX7, PACSIN3, PADI2, PAG1, PALM, PALM3, PALS1, PALS2, PAM16, PANK2, PANK4, PANX1, PARK7, PBXIP1, PC, PCK2, PCP4L1, PCYOX1, PCYOX1L, PCYT1A, PDE1C, PDE4D, PDF, PDIA4, PDK1, PDK2, PDLIM1, PDLIM4, PDPR, PDXK, PDXP, PEPD, PEX19, PEX6, PFAS, PFKL, PFKP, PGAM5, PGD, PGM1, PGM2, PGM2L1, PGM3, PGP, PHGDH, PHYH, PHYKPL, PI16, PIK3CD, PIP4K2A, PISD, PITPNB, PITPNC1, PITPNM3, PITRM1, PLA2G4C, PLA2G6, PLCD1, PLCD3, PLCXD3, PLD2, PLEKHA2, PLEKHG5, PLGRKT, PLIN3, PLPP6, PLTP, PMM2, PMPCA, PNMA8A, PNMA8B, PNPLA7, POLR2M, POMGNT2, PON1, POR, PPA1, PPA2, PPAT, PPFIA2, PPFIA4, PPFIBP2, PPID, PPIF, PPIL3, PPM1F, PPP1R12C, PPP1R14B, PPP1R14C, PPP1R16A, PPP1R21, PPP1R7, PPP2R5C, PPTC7, PRDX1, PRKAR2B, PRKCA, PRKCB, PRKCD, PRKCSH, PRKG1, PRKN, PRODH, PSAT1, PSMB3, PSMD9, PSME2, PSMF1, PTER, PTGFRN, PTGR1, PTGR2, PTGS1, PTPA, PVR, PYCR3, PYROXD2, QDPR, QNG1, QPCT, QPRT, QRSL1, QTMAN, RAB24, RAB37, RAB3C, RAB3D, RAB3GAP2, RAB5B, RABL2A, RALBP1, RAP1GAP2, RASAL1, RASGRP1, RBBP9, RBP1, RBSN, RCAN1, RCN1, RDH11, RDH12, RDH13, RELCH, RELL1, RELL2, RETREG2, REXO2, RFK, RFT1, RFTN1, RGMA, RHOBTB3, RHOT2, RIC8A, RIGI, RIMS3, RINT1, RLBP1, RMDN3, RNPEP, RPA1, RPA2, RPAP1, RPE, RPS6KA2, RRM2B, RTCA, RTN4, RTN4IP1, RUFY1, RWDD1, S100A13, S100A4, SAA1, SAA2, SARDH, SARM1, SARS1, SAT2, SBSPON, SCCPDH, SCFD2, SCG2, SCLY, SCN4B, SCO1, SCRG1, SCRIB, SCRN2, SCRN3, SDHAF4, SDR39U1, SDSL, SEC13, SEC14L2, SEC14L3, SEC23A, SELENBP1, SELENOO, SEMA4D, SEMA7A, SEPTIN9, SERGEF, SERPINB1, SERPINB9, SFXN3, SFXN4, SFXN5, SGPL1, SGSH, SH3BP1, SH3GL2, SH3GL3, SH3PXD2B, SHF, SHPK, SIDT1, SIRPA, SIRT3, SIRT5, SKIC2, SKIC3, SLC14A1, SLC15A2, SLC1A4, SLC22A23, SLC25A12, SLC25A15, SLC25A19, SLC25A22, SLC25A23, SLC25A26, SLC25A27, SLC25A29, SLC25A32, SLC2A5, SLC33A1, SLC38A3, SLC44A2, SLC6A17, SLC6A7, SLC75A1, SLC7A11, SLC7A2, SLC7A8, SLK, SMIM12, SMPD3, SNCG, SNTB1, SNX32, SOD3, SORBS1, SORBS3, SORCS2, SPATA20, SPR, SPRYD4, SQOR, SRI, SRR, SRXN1, SSTR2, STAMBP, STARD5, STARD7, STAT6, STING1, STOM, STON2, STX17, STX1A, STX7, STXBP6, SULT4A1, SUMF2, SUN2, SURF1, SUSD5, SVBP, SVIP, SWAP70, SYN3, SYNM, SYNPR, TAB1, TACC2, TAGLN3, TALDO1, TAMM41, TANGO2, TAPBPL, TARS1, TARS3, TATDN3, TBC1D1, TBC1D17, TBC1D9B, TBCD, TCP11L1, TDP2, TECPR1, TESC, TFAM, TFB1M, TGM2, TGOLN2, THBS2, THEM6, THEMIS, THNSL2, THTPA, THUMPD3, TICAM2, TIGAR, TIMCC, TIMM21, TIMM44, TIMM9, TK2, TLN2, TM6SF1, TMEM120A, TMEM132C, TMEM135, TMEM141, TMEM14C, TMEM160, TMEM163, TMEM245, TMEM43, TMEM63A, TMPRSS5, TMT1B, TMX4, TNFAIP2, TNS3, TOM1L2, TOMM22, TOMM34, TOMM70, TOR1A, TOR1B, TP53I3, TPD52L1, TPD52L2, TPK1, TPMT, TPRG1L, TRAF6, TRAP1, TRAPPC5, TREX1, TRIAP1, TRIM2, TRIM25, TRIM36, TRMT1, TRPM3, TRPV2, TSLIG1, TSLIG3C, TSPAN15, TSPAN9, TSPO, TST, TSTD1, TTC27, TTC38, TTC39B, TTC5, TTLL12, TTYH1, TXN, TYK2, TYMP, UAP1L1, UBASH3B, UCHL3, UEVLD, UFL1, UGGT1, ULK3, UMPS, UNC13C, UQCC6, UQCR10, USO1, USP47, VAC14, VAPB, VAT1L, VKORC1, VPS13A, VPS13C, VPS4A, VSTM2B, VSTM2L, VTA1, VWA7, VWA8, WARS2, WDR17, WDR37, WDR41, WIPF3, WIPI2, WWOX, YOD1, ZDHHC20, ZFAND1, ZFYVE21, ZMPSTE24, ZNF598
Column: 41588_2025_2291_MOESM3_ESM.xlsx-Table_S4-Unnamed_3

Genes (1121): AACS, AAMDC, AARS1, AARS2, ABAT, ABCA5, ABCB8, ABCB9, ABCC8, ABCF3, ABCG2, ABHD11, ABHD12, ABHD16A, ABRACL, ACAA1, ACAD11, ACADL, ACADS, ACADSB, ACADVL, ACO1, ACOT1, ACOT11, ACOT2, ACOT7, ACOT8, ACOX2, ACOX3, ACP1, ACP6, ACSF3, ACSL6, ACSS1, ACSS3, ACTR1B, ACY3, ACYP1, ADA, ADAM10, ADAM15, ADCK1, ADCY2, ADCY9, ADH5, ADHFE1, ADO, ADPRHL1, ADSL, ADSS1, ADSS2, AGA, AGAP1, AGFG2, AGMAT, AGPAT1, AGPAT3, AGRN, AHNAK2, AHSG, AIF1, AK3, AK5, AKAP12, AKR1B1, AKR1C3, ALAD, ALDH18A1, ALDH1B1, ALDH1L1, ALDH4A1, ALDH5A1, ALDH9A1, ALDOC, ALG1, ALG12, ALG8, ALKBH4, AMACR, AMPD3, AMZ2, ANKFY1, ANKRD16, ANKRD27, ANXA11, ANXA3, AP2A1, AP2A2, AP5M1, APIP, APMAP, APOL2, APPL2, APRT, ARHGAP25, ARHGAP44, ARHGEF11, ARHGEF18, ARHGEF25, ARL2, ARL3, ARL6IP5, ARRB2, ARSA, ART3, ARVCF, ASNS, ASPA, ASRGL1, ASS1, ATAD3A, ATG4B, ATG7, ATIC, ATP1B3, ATP23, ATP5MJ, ATP5PO, ATP8A1, ATPAF1, ATPAF2, ATXN3, B3GLCT, BAALC, BAG5, BAIAP3, BBOX1, BCAN, BCHE, BCS1L, BDH1, BDH2, BHMT, BID, BLOC1S2, BLTP3A, BLTP3B, BLVRA, BLVRB, BMPER, BPHL, BST2, BTN2A1, BTN3A1, C15orf40, C19orf53, C1QBP, C1S, C2CD2, C2orf76, C4orf33, CA4, CAB39L, CACNB3, CALCOCO1, CAMK4, CAMKK2, CAND2, CAPG, CAPN2, CAPN5, CAPN7, CARD19, CARHSP1, CARMIL1, CARS2, CASP7, CAST, CASTOR1, CAT, CBR1, CCDC124, CCDC50, CCDC6, CCDC88A, CCDC91, CCM2, CD109, CD151, CD274, CD38, CD59, CD82, CDC37L1, CDC42BPA, CDC42BPB, CDH13, CDH20, CDH4, CDK18, CDK5, CEND1, CEP170B, CEP41, CERS1, CERS4, CES1, CFAP410, CFAP418, CHCHD7, CHD1L, CHID1, CHKB, CHL1, CHMP1A, CHMP4A, CHN2, CHORDC1, CISD1, CISD3, CLGN, CLIP2, CLYBL, CMPK1, CNDP1, CNDP2, CNNM2, CNPY4, CNRIP1, CNTN2, CNTN5, COA6, COA7, COL18A1, COLEC12, COMT, CORO2A, CORO7, COTL1, COX20, COX7A1, CPLX1, CPLX2, CPM, CPNE1, CPNE2, CPNE7, CPPED1, CPT1C, CPT2, CPVL, CRELD1, CRELD2, CRIP1, CRMP1, CRYL1, CRYM, CRYZ, CSE1L, CTBS, CTPS1, CTSB, CTSC, CTSH, CTSZ, CTTNBP2NL, CUL9, CYB5R1, CYB5R3, CYBRD1, CYLD, CYP4F11, D2HGDH, DAAM1, DAGLB, DAP, DBNL, DBT, DCAKD, DCPS, DCXR, DDT, DDX18, DEPDC5, DEPTOR, DGKA, DGKQ, DGLUCY, DHODH, DHRS1, DHRS11, DHRS4, DHTKD1, DIAPH1, DIP2A, DISP2, DKK3, DLD, DLG1, DLGAP2, DMWD, DNAJA4, DNAJB1, DNAJB4, DNAJC11, DNAJC30, DNAL1, DNLZ, DNM1, DNPH1, DOC2A, DOCK4, DPCD, DPP3, DPP7, DPYSL4, DTNBP1, DTYMK, DUSP19, DUSP23, DUSP3, DUT, ECHS1, ECI1, EEA1, EFEMP1, EFHD2, EFL1, EIF1AD, EIF2A, EIF2AK4, EIF2B5, ELP1, EMILIN2, ENDOD1, ENGASE, ENO1, ENOSF1, ENPP4, ENPP6, ENTPD2, EPB41L2, EPB41L3, EPHX2, EPN1, EPS8L2, ERAP1, ERC1, ERCC2, ERGIC1, ERICH3, ERLIN1, ESD, ETFDH, ETFRF1, ETHE1, EZR, F12, FAAH, FAH, FAHD2B, FAIM2, FAM107B, FAM131B, FAM162B, FAM171A1, FAM185A, FAM81A, FAS, FASTKD4, FBLN7, FBP1, FBXL18, FBXO2, FBXO22, FBXO6, FCER1G, FDPS, FDX2, FDXR, FECH, FER, FGD4, FGGY, FHIP2B, FHIT, FHL2, FKBP1A, FLNC, FLOT2, FMNL2, FN3K, FN3KRP, FNBP1, FOLH1, FOXRED2, FRRS1L, FSCN1, FSD1, FSD1L, FUCA2, FXN, GAA, GAK, GALK1, GALM, GALT, GANAB, GAPDH, GART, GAS7, GBA2, GCAT, GCDH, GDA, GDPD5, GDPGP1, GFM2, GGACT, GGCT, GHDC, GIMAP4, GLB1, GLDC, GLRX, GLRX5, GM2A, GMPS, GNAZ, GNG8, GNPAT, GNPDA1, GOLGA7, GPC5, GPCPD1, GPD1L, GPR180, GPSM1, GPX1, GPX4, GRHPR, GRN, GRWD1, GSDMD, GSDME, GSN, GSPT1, GSR, GSTM1, GSTM2, GSTM3, GSTM5, GSTO1, GSTP1, GSTT2B, GSTZ1, GXYLT1, GYS1, H6PD, HAAO, HACE1, HACL1, HACL2, HAGH, HBQ1, HDDC2, HDDC3, HDHD3, HDHD5, HEBP1, HEXB, HGH1, HIBADH, HIBCH, HID1, HIKESHI, HINT2, HINT3, HIP1R, HK1, HLA-A, HLA-B, HLA-E, HMBS, HMGCL, HMGCLL1, HMGN1, HOGA1, HOMER3, HOPX, HP, HPR, HRG, HSD17B12, HSD17B4, HSDL2, HSPA1A, HTATIP2, HTT, HYI, IARS2, IBA57, ICA1L, IDH3A, IDNK, IDUA, IFI16, IFI27L2, IFI30, IFIT2, IFT27, IGLON5, IMMT, INF2, INPP1, INPP5A, IQGAP1, IQSEC1, IRAG1, IRAG2, ISCU, ISOC1, ISOC2, IST1, ITGA2, ITGB5, ITIH3, ITPA, IVD, JAKMIP1, JMJD6, JMJD7, JPT2, KANK3, KCNJ10, KCNJ11, KCNJ9, KCNN3, KCNQ2, KCTD2, KCTD21, KCTD8, KDSR, KHK, KIAA0513, KIAA0930, KIF21B, KLHL26, LACTB, LACTB2, LBP, LCLAT1, LDAF1, LDAH, LETMD1, LGALS8, LHPP, LMBRD2, LMF2, LMNB1, LMOD1, LNPEP, LNPK, LONP1, LPCAT1, LPCAT2, LPIN1, LRPAP1, LRPPRC, LRRC20, LRRC47, LRRFIP1, LSP1, LSS, LYPLAL1, LYRM4, LYRM9, LZTFL1, MACF1, MADD, MAN2B1, MAP1S, MAP2K4, MAP3K6, MAP6, MAPK3, MAPRE1, MAPRE2, MAVS, MBLAC2, MBOAT7, MCCC1, MCTP1, MCUR1, MDH2, ME2, ME3, MEAK7, MECR, MELTF, MESD, METTL26, MFN2, MGMT, MGST1, MGST2, MICAL1, MICU3, MIMS2, MINDY1, MIPEP, MLEC, MMAA, MOCS1, MOGS, MON1B, MOXD1, MPI, MPRIP, MPST, MPZ, MRAS, MRE11, MRGPRF, MRI1, MRM3, MRPL1, MRPS24, MRPS27, MRS2, MSRA, MSTO1, MTAP, MTARC1, MTCL3, MTERF4, MTHFD1, MTHFR, MTHFS, MTIF2, MTIF3, MTRR, MTX3, MUL1, MVD, MVK, MXRA7, MYH14, MYH9, MYO5A, MYO5C, MYOM2, MYORG, NAA80, NAAA, NADK2, NAGK, NANS, NAPB, NAPG, NARS1, NAXD, NCALD, NCEH1, NDRG1, NDRG4, NDUFAF1, NDUFAF2, NDUFAF7, NDUFV3, NECAB2, NECTIN1, NEK7, NENF, NFU1, NHERF2, NHLRC2, NIPSNAP2, NIT2, NLRX1, NME1, NMNAT3, NMRAL1, NMRK1, NMT2, NNT, NPEPL1, NPLOC4, NPM2, NQO1, NQO2, NRIP2, NRP2, NSF, NSFL1C, NSUN2, NT5C1A, NT5DC2, NT5DC3, NUBPL, NUCB2, NUDC, NUDCD1, NUDCD3, NUDT14, NUDT6, NUDT9, NUMB, OAS1, ODR4, OGFR, OPA1, OPLAH, OPTN, ORM2, OSCP1, OSGEP, OXA1L, OXNAD1, P2RX7, PACSIN3, PADI2, PAG1, PALM, PALM3, PALS1, PALS2, PAM16, PANK2, PANK4, PANX1, PARK7, PBXIP1, PC, PCK2, PCP4L1, PCYOX1, PCYOX1L, PCYT1A, PDE1C, PDE4D, PDF, PDIA4, PDK1, PDK2, PDLIM1, PDLIM4, PDPR, PDXK, PDXP, PEPD, PEX19, PEX6, PFAS, PFKL, PFKP, PGAM5, PGD, PGM1, PGM2, PGM2L1, PGM3, PGP, PHGDH, PHYH, PHYKPL, PI16, PIK3CD, PIP4K2A, PISD, PITPNB, PITPNC1, PITPNM3, PITRM1, PLA2G4C, PLA2G6, PLCD1, PLCD3, PLCXD3, PLD2, PLEKHA2, PLEKHG5, PLGRKT, PLIN3, PLPP6, PLTP, PMM2, PMPCA, PNMA8A, PNMA8B, PNPLA7, POLR2M, POMGNT2, PON1, POR, PPA1, PPA2, PPAT, PPFIA2, PPFIA4, PPFIBP2, PPID, PPIF, PPIL3, PPM1F, PPP1R12C, PPP1R14B, PPP1R14C, PPP1R16A, PPP1R21, PPP1R7, PPP2R5C, PPTC7, PRDX1, PRKAR2B, PRKCA, PRKCB, PRKCD, PRKCSH, PRKG1, PRKN, PRODH, PSAT1, PSMB3, PSMD9, PSME2, PSMF1, PTER, PTGFRN, PTGR1, PTGR2, PTGS1, PTPA, PVR, PYCR3, PYROXD2, QDPR, QNG1, QPCT, QPRT, QRSL1, QTMAN, RAB24, RAB37, RAB3C, RAB3D, RAB3GAP2, RAB5B, RABL2A, RALBP1, RAP1GAP2, RASAL1, RASGRP1, RBBP9, RBP1, RBSN, RCAN1, RCN1, RDH11, RDH13, RELCH, RELL1, RELL2, RETREG2, REXO2, RFK, RFT1, RFTN1, RGMA, RHOBTB3, RHOT2, RIC8A, RIGI, RIMS3, RINT1, RLBP1, RMDN3, RNPEP, RPA1, RPA2, RPAP1, RPE, RPS6KA2, RRM2B, RTCA, RTN4, RTN4IP1, RUFY1, RWDD1, S100A13, S100A4, SAA2, SARDH, SARM1, SARS1, SAT2, SBSPON, SCCPDH, SCFD2, SCG2, SCLY, SCN4B, SCO1, SCRG1, SCRIB, SCRN2, SCRN3, SDHAF4, SDR39U1, SDSL, SEC13, SEC14L2, SEC14L3, SEC23A, SELENBP1, SELENOO, SEMA4D, SEMA7A, SEPTIN9, SERGEF, SERPINB1, SERPINB9, SFXN3, SFXN4, SFXN5, SGPL1, SGSH, SH3BP1, SH3GL2, SH3GL3, SH3PXD2B, SHF, SHPK, SIDT1, SIRPA, SIRT3, SIRT5, SKIC2, SKIC3, SLC14A1, SLC15A2, SLC1A4, SLC22A23, SLC25A12, SLC25A15, SLC25A19, SLC25A22, SLC25A23, SLC25A26, SLC25A27, SLC25A29, SLC25A32, SLC2A5, SLC33A1, SLC38A3, SLC44A2, SLC6A17, SLC6A7, SLC75A1, SLC7A11, SLC7A2, SLC7A8, SLK, SMIM12, SMPD3, SNCG, SNTB1, SNX32, SOD3, SORBS1, SORBS3, SORCS2, SPATA20, SPR, SPRYD4, SQOR, SRI, SRR, SRXN1, SSTR2, STAMBP, STARD5, STARD7, STAT6, STING1, STOM, STON2, STX17, STX1A, STX7, STXBP6, SULT4A1, SUMF2, SUN2, SURF1, SUSD5, SVBP, SVIP, SWAP70, SYN3, SYNM, SYNPR, TAB1, TACC2, TAGLN3, TALDO1, TAMM41, TANGO2, TAPBPL, TARS1, TARS3, TATDN3, TBC1D1, TBC1D17, TBC1D9B, TBCD, TCP11L1, TDP2, TECPR1, TESC, TFAM, TFB1M, TGM2, TGOLN2, THBS2, THEM6, THEMIS, THNSL2, THTPA, THUMPD3, TICAM2, TIGAR, TIMCC, TIMM21, TIMM44, TIMM9, TK2, TLN2, TM6SF1, TMEM120A, TMEM132C, TMEM135, TMEM141, TMEM14C, TMEM160, TMEM163, TMEM245, TMEM43, TMEM63A, TMPRSS5, TMT1B, TMX4, TNFAIP2, TNS3, TOM1L2, TOMM22, TOMM34, TOMM70, TOR1A, TOR1B, TP53I3, TPD52L1, TPD52L2, TPK1, TPMT, TPRG1L, TRAF6, TRAP1, TRAPPC5, TREX1, TRIAP1, TRIM2, TRIM25, TRIM36, TRMT1, TRPM3, TRPV2, TSLIG1, TSLIG3C, TSPAN15, TSPAN9, TSPO, TST, TSTD1, TTC27, TTC38, TTC39B, TTC5, TTLL12, TTYH1, TXN, TYK2, TYMP, UAP1L1, UBASH3B, UCHL3, UEVLD, UFL1, UGGT1, ULK3, UMPS, UNC13C, UQCC6, UQCR10, USO1, USP47, VAC14, VAPB, VAT1L, VKORC1, VPS13A, VPS13C, VPS4A, VSTM2B, VSTM2L, VTA1, VWA7, VWA8, WARS2, WDR17, WDR37, WDR41, WIPF3, WIPI2, WWOX, YOD1, ZDHHC20, ZFAND1, ZFYVE21, ZMPSTE24, ZNF598
Column: 41588_2025_2291_MOESM3_ESM.xlsx-Table_S4-Unnamed_7

Genes (795): AACS, AAMDC, AARS1, AARS2, ABCA5, ABCB8, ABCB9, ABCC8, ABCF3, ABHD11, ACADL, ACADS, ACADVL, ACO1, ACOT1, ACOT11, ACOT2, ACOT8, ACOX2, ACOX3, ACP1, ACP6, ACSL6, ACSS1, ACSS3, ACY3, ACYP1, ADA, ADAM10, ADCK1, ADCY2, ADCY9, ADH5, ADHFE1, ADO, ADPRHL1, ADSL, ADSS1, AGA, AGAP1, AGMAT, AGPAT1, AGPAT3, AGRN, AIF1, AK3, AK5, AKAP12, AKR1C3, ALAD, ALDH18A1, ALDH1B1, ALDH5A1, ALDH9A1, ALG1, ALG12, ALKBH4, AMACR, AMPD3, AMZ2, ANKRD16, ANKRD27, ANXA11, AP2A2, AP5M1, APOL2, APPL2, APRT, ARHGAP25, ARHGEF11, ARL2, ARL3, ARL6IP5, ARSA, ART3, ARVCF, ASPA, ASRGL1, ASS1, ATG4B, ATIC, ATP23, ATP5MJ, ATP5PO, ATP8A1, ATPAF2, B3GLCT, BAG5, BAIAP3, BBOX1, BCAN, BCHE, BCS1L, BDH1, BDH2, BHMT, BLOC1S2, BLVRA, BLVRB, BST2, BTN2A1, BTN3A3, C15orf40, C19orf53, C1QBP, C1S, C2CD2, C2orf76, C4orf33, CA4, CAB39L, CACNB3, CALCOCO1, CAMKK2, CAND2, CAPG, CARD19, CARHSP1, CARS2, CASP7, CASTOR1, CBR1, CCDC124, CCDC6, CCDC88A, CCDC91, CCM2, CD151, CD274, CD38, CD82, CDC42BPA, CDC42BPB, CDH13, CDK18, CDK5, CEND1, CEP41, CERS1, CERS4, CFAP418, CHD1L, CHID1, CHKB, CHMP1A, CHMP4A, CHN2, CHORDC1, CISD1, CISD3, CLGN, CLIP2, CLYBL, CNDP2, CNNM2, CNRIP1, CNTN2, CNTN5, COA6, COA7, COMT, CORO2A, CORO7, COTL1, COX20, CPLX2, CPM, CPNE2, CPPED1, CPT1C, CPT2, CRELD1, CRMP1, CRYL1, CRYM, CTPS1, CTSB, CTSC, CTSH, CTSZ, CTTNBP2NL, CUL9, CYB5R1, CYB5R3, CYBRD1, CYLD, CYP4F11, D2HGDH, DAP, DBNL, DBT, DCAKD, DCPS, DDX18, DEPTOR, DGKA, DGKQ, DGLUCY, DHODH, DHRS1, DHRS11, DHRS4, DHTKD1, DIAPH1, DIP2A, DISP2, DKK3, DLD, DLGAP2, DNAJA4, DNAJB1, DNAJB4, DNAJC30, DNAL1, DNLZ, DNM1, DOC2A, DOCK4, DPCD, DPP7, DPYSL4, DUSP23, DUSP3, DUT, ECHS1, EFEMP1, EIF2A, EIF2AK4, EIF2B5, EMILIN2, ENGASE, ENOSF1, ENPP4, ENPP6, ENTPD2, EPB41L3, EPHX2, EPS8L2, ERAP1, ERGIC1, ERLIN1, ESD, ETFDH, ETHE1, EZR, F12, FAAH, FAH, FAIM2, FAM107B, FAM131B, FAM162B, FAM185A, FAM81A, FBP1, FBXL18, FBXO2, FBXO22, FBXO6, FDPS, FDX2, FDXR, FECH, FGD4, FHIP2B, FHIT, FHL2, FKBP1A, FLNC, FLOT2, FMNL2, FN3K, FN3KRP, FNBP1, FOLH1, FRRS1L, FSD1, FSD1L, FUCA2, GAA, GAK, GALK1, GALM, GANAB, GAPDH, GART, GAS7, GBA2, GCAT, GCDH, GDA, GDPD5, GDPGP1, GFM2, GGCT, GIMAP4, GLB1, GLDC, GLRX, GLRX5, GM2A, GNAZ, GNG8, GNPAT, GNPDA1, GPC5, GPCPD1, GPD1L, GPR180, GPSM1, GPX1, GPX4, GRHPR, GRWD1, GSDMD, GSDME, GSPT1, GSTM2, GSTM3, GSTM5, GSTP1, GSTT2B, GSTZ1, GYS1, H6PD, HAAO, HAGH, HDDC2, HDDC3, HDHD3, HDHD5, HIBCH, HID1, HIKESHI, HINT2, HINT3, HIP1R, HLA-A, HLA-E, HMBS, HMGCL, HMGCLL1, HMGN1, HPR, HRG, HSD17B12, HSD17B4, HSDL2, HSPA1A, HTATIP2, HTT, HYI, IARS2, ICA1L, IDH3A, IDNK, IDUA, IFI27L2, IFI30, IFIT2, IFT27, IGLON5, IMMT, INPP1, INPP5A, IQGAP1, IQSEC1, IRAG1, ISCU, ISOC1, ISOC2, ITPA, IVD, JMJD6, JPT2, KCNJ11, KCNJ9, KCNN3, KCNQ2, KCTD21, KCTD8, KDSR, KHK, KIAA0513, KIAA0930, KIF21B, KLHL26, LACTB, LBP, LCLAT1, LDAH, LETMD1, LGALS8, LHPP, LMBRD2, LMOD1, LONP1, LPCAT2, LPIN1, LRPAP1, LRPPRC, LRRC20, LRRFIP1, LSP1, LYPLAL1, LYRM4, LYRM9, LZTFL1, MACF1, MAN2B1, MAP1S, MAP6, MAPK3, MAPRE1, MAPRE2, MBLAC2, MBOAT7, MCTP1, MCUR1, MDH2, ME3, MEAK7, MECR, MESD, MGMT, MGST1, MGST2, MICAL1, MICU3, MIMS2, MIPEP, MLEC, MMAA, MOCS1, MOGS, MPI, MPZ, MRAS, MRE11, MRGPRF, MRI1, MRM3, MRPS24, MRPS27, MRS2, MSRA, MSTO1, MTAP, MTARC1, MTHFD1, MTHFR, MTHFS, MTIF2, MTRR, MUL1, MVD, MXRA7, MYH14, MYOM2, MYORG, NAAA, NAGK, NANS, NAPB, NAPG, NARS1, NAXD, NCALD, NCEH1, NDRG1, NDUFAF2, NDUFAF7, NECAB2, NENF, NFU1, NHERF2, NHLRC2, NIPSNAP2, NIT2, NLRX1, NME1, NMNAT3, NMRAL1, NMRK1, NMT2, NNT, NPLOC4, NQO1, NQO2, NRIP2, NRP2, NSF, NSFL1C, NSUN2, NT5C1A, NT5DC2, NUBPL, NUCB2, NUDCD1, NUDCD3, NUDT14, NUDT6, NUDT9, NUMB, OAS1, ODR4, OGFR, OPA1, OPLAH, OPTN, OSCP1, OXA1L, OXNAD1, P2RX7, PACSIN3, PAM16, PANK4, PANX1, PBXIP1, PCK2, PCP4L1, PCYT1A, PDE1C, PDF, PDIA4, PDK1, PDLIM4, PDXK, PEPD, PEX19, PEX6, PFAS, PFKL, PGAM5, PGM1, PGM2, PGM2L1, PGM3, PHYH, PIK3CD, PIP4K2A, PISD, PITPNC1, PITPNM3, PITRM1, PLA2G4C, PLCD1, PLCXD3, PLD2, PLEKHA2, PLEKHG5, PLGRKT, PLIN3, PLPP6, PLTP, PMM2, PNMA8A, PNMA8B, POMGNT2, POR, PPA1, PPA2, PPAT, PPFIBP2, PPID, PPIF, PPIL3, PPM1F, PPP1R12C, PPP1R14B, PPP1R16A, PPP2R5C, PPTC7, PRKCB, PRKCD, PRKCSH, PRKN, PSAT1, PSMB3, PSMD9, PSMF1, PTER, PTGR1, PTGR2, PTGS1, PVR, PYCR3, PYROXD2, QDPR, QNG1, QPCT, QPRT, QRSL1, QTMAN, RAB24, RAB37, RAB3C, RAB3D, RAP1GAP2, RASAL1, RBBP9, RBP1, RBSN, RCAN1, RCN1, RDH11, RDH13, RELL1, RETREG2, REXO2, RFK, RFT1, RFTN1, RGMA, RHOT2, RIC8A, RINT1, RMDN3, RNPEP, RPA1, RPE, RRM2B, RTCA, RTN4, RUFY1, RWDD1, S100A13, SAT2, SBSPON, SCFD2, SCLY, SCN4B, SCRG1, SCRIB, SCRN2, SCRN3, SDHAF4, SDR39U1, SEC13, SEC14L2, SEC14L3, SEC23A, SELENBP1, SEPTIN9, SERGEF, SERPINB9, SFXN3, SFXN4, SFXN5, SGSH, SH3GL3, SH3PXD2B, SHF, SHPK, SIRPA, SIRT3, SLC14A1, SLC1A4, SLC22A23, SLC25A12, SLC25A15, SLC25A26, SLC25A27, SLC25A29, SLC2A5, SLC33A1, SLC38A3, SLC44A2, SLC6A17, SLC75A1, SLC7A2, SLC7A8, SLK, SNCG, SNTB1, SNX32, SOD3, SORBS3, SORCS2, SPATA20, SPR, SPRYD4, SQOR, SRI, SRR, SRXN1, STAMBP, STARD5, STAT6, STING1, STON2, STXBP6, SULT4A1, SUMF2, SURF1, SUSD5, SVBP, SVIP, SWAP70, SYN3, SYNM, SYNPR, TAB1, TACC2, TALDO1, TAMM41, TANGO2, TAPBPL, TARS3, TBC1D17, TBC1D9B, TBCD, TCP11L1, TECPR1, TESC, TFAM, TFB1M, TGM2, TGOLN2, THEM6, THNSL2, THUMPD3, TICAM2, TIMCC, TIMM21, TIMM9, TK2, TMEM120A, TMEM132C, TMEM141, TMEM14C, TMEM160, TMEM163, TMEM245, TMEM63A, TMPRSS5, TMT1B, TNFAIP2, TNS3, TOM1L2, TOMM70, TP53I3, TPD52L1, TPD52L2, TPMT, TPRG1L, TRAF6, TRAPPC5, TREX1, TRIAP1, TRIM2, TRIM25, TRIM36, TRPM3, TRPV2, TSLIG1, TSPAN15, TSPAN9, TST, TSTD1, TTC27, TTC38, TTC39B, TTC5, TTLL12, TXN, TYMP, UAP1L1, UBASH3B, UCHL3, UFL1, ULK3, UMPS, UQCR10, USO1, USP47, VAC14, VAT1L, VKORC1, VPS13A, VSTM2B, VTA1, VWA7, VWA8, WARS2, WDR17, WDR41, WIPF3, WIPI2, WWOX, YOD1, ZDHHC20, ZFYVE21, ZMPSTE24, ZNF598
Column: 41588_2025_2291_MOESM3_ESM.xlsx-Table_S5-Unnamed_2; 41588_2025_2291_MOESM3_ESM.xlsx-Table_S23-Unnamed_3

Genes (797): AACS, AAMDC, AARS1, AARS2, ABCA5, ABCB8, ABCB9, ABCC8, ABCF3, ABHD11, ACADL, ACADS, ACADVL, ACO1, ACOT1, ACOT11, ACOT2, ACOT8, ACOX2, ACOX3, ACP1, ACP6, ACSL6, ACSS1, ACSS3, ACY3, ACYP1, ADA, ADAM10, ADCK1, ADCY2, ADCY9, ADH5, ADHFE1, ADO, ADPRHL1, ADSL, ADSS1, AGA, AGAP1, AGMAT, AGPAT1, AGPAT3, AGRN, AIF1, AK3, AK5, AKAP12, AKR1C3, ALAD, ALDH18A1, ALDH1B1, ALDH5A1, ALDH9A1, ALG1, ALG12, ALKBH4, AMACR, AMPD3, AMZ2, ANKRD16, ANKRD27, ANXA11, AP2A2, AP5M1, APOL2, APPL2, APRT, ARHGAP25, ARHGEF11, ARL2, ARL3, ARL6IP5, ARSA, ART3, ARVCF, ASPA, ASRGL1, ASS1, ATG4B, ATIC, ATP23, ATP5MJ, ATP5PO, ATP8A1, ATPAF2, B3GLCT, BAG5, BAIAP3, BBOX1, BCAN, BCHE, BCS1L, BDH1, BDH2, BHMT, BLOC1S2, BLVRA, BLVRB, BST2, BTN2A1, BTN3A3, C15orf40, C19orf53, C1QBP, C1S, C2CD2, C2orf76, C4orf33, CA4, CAB39L, CACNB3, CALCOCO1, CAMKK2, CAND2, CAPG, CARD19, CARHSP1, CARS2, CASP7, CAST, CASTOR1, CBR1, CCDC124, CCDC6, CCDC88A, CCDC91, CCM2, CD151, CD274, CD38, CD82, CDC42BPA, CDC42BPB, CDH13, CDK18, CDK5, CEND1, CEP41, CERS1, CERS4, CFAP418, CHD1L, CHID1, CHKB, CHMP1A, CHMP4A, CHN2, CHORDC1, CISD1, CISD3, CLGN, CLIP2, CLYBL, CNDP2, CNNM2, CNRIP1, CNTN2, CNTN5, COA6, COA7, COMT, CORO2A, CORO7, COTL1, COX20, CPLX2, CPM, CPNE2, CPPED1, CPT1C, CPT2, CRELD1, CRMP1, CRYL1, CRYM, CTPS1, CTSB, CTSC, CTSH, CTSZ, CTTNBP2NL, CUL9, CYB5R1, CYB5R3, CYBRD1, CYLD, CYP4F11, D2HGDH, DAP, DBNL, DBT, DCAKD, DCPS, DDX18, DEPTOR, DGKA, DGKQ, DGLUCY, DHODH, DHRS1, DHRS11, DHRS4, DHTKD1, DIAPH1, DIP2A, DISP2, DKK3, DLD, DLGAP2, DNAJA4, DNAJB1, DNAJB4, DNAJC30, DNAL1, DNLZ, DNM1, DOC2A, DOCK4, DPCD, DPP7, DPYSL4, DUSP23, DUSP3, DUT, ECHS1, EFEMP1, EIF2A, EIF2AK4, EIF2B5, EMILIN2, ENGASE, ENOSF1, ENPP4, ENPP6, ENTPD2, EPB41L3, EPHX2, EPS8L2, ERAP1, ERGIC1, ERLIN1, ESD, ETFDH, ETHE1, EZR, F12, FAAH, FAH, FAIM2, FAM107B, FAM131B, FAM162B, FAM185A, FAM81A, FBP1, FBXL18, FBXO2, FBXO22, FBXO6, FDPS, FDX2, FDXR, FECH, FGD4, FHIP2B, FHIT, FHL2, FKBP1A, FLNC, FLOT2, FMNL2, FN3K, FN3KRP, FNBP1, FOLH1, FRRS1L, FSD1, FSD1L, FUCA2, GAA, GAK, GALK1, GALM, GANAB, GAPDH, GART, GAS7, GBA2, GCAT, GCDH, GDA, GDPD5, GDPGP1, GFM2, GGCT, GIMAP4, GLB1, GLDC, GLRX, GLRX5, GM2A, GNAZ, GNG8, GNPAT, GNPDA1, GPC5, GPCPD1, GPD1L, GPR180, GPSM1, GPX1, GPX4, GRHPR, GRWD1, GSDMD, GSDME, GSPT1, GSTM2, GSTM3, GSTM5, GSTP1, GSTT2B, GSTZ1, GYS1, H6PD, HAAO, HAGH, HDDC2, HDDC3, HDHD3, HDHD5, HIBCH, HID1, HIKESHI, HINT2, HINT3, HIP1R, HLA-A, HLA-E, HMBS, HMGCL, HMGCLL1, HMGN1, HPR, HRG, HSD17B12, HSD17B4, HSDL2, HSPA1A, HTATIP2, HTT, HYI, IARS2, ICA1L, IDH3A, IDNK, IDUA, IFI27L2, IFI30, IFIT2, IFT27, IGLON5, IMMT, INPP1, INPP5A, IQGAP1, IQSEC1, IRAG1, ISCU, ISOC1, ISOC2, ITPA, IVD, JMJD6, JPT2, KCNJ11, KCNJ9, KCNN3, KCNQ2, KCTD21, KCTD8, KDSR, KHK, KIAA0513, KIAA0930, KIF21B, KLHL26, LACTB, LBP, LCLAT1, LDAH, LETMD1, LGALS8, LHPP, LMBRD2, LMOD1, LONP1, LPCAT2, LPIN1, LRPAP1, LRPPRC, LRRC20, LRRFIP1, LSP1, LYPLAL1, LYRM4, LYRM9, LZTFL1, MACF1, MAN2B1, MAP1S, MAP6, MAPK3, MAPRE1, MAPRE2, MBLAC2, MBOAT7, MCTP1, MCUR1, MDH2, ME3, MEAK7, MECR, MESD, MGMT, MGST1, MGST2, MICAL1, MICU3, MIMS2, MIPEP, MLEC, MMAA, MOCS1, MOGS, MPI, MPZ, MRAS, MRE11, MRGPRF, MRI1, MRM3, MRPS24, MRPS27, MRS2, MSRA, MSTO1, MTAP, MTARC1, MTHFD1, MTHFR, MTHFS, MTIF2, MTRR, MUL1, MVD, MXRA7, MYH14, MYOM2, MYORG, NAAA, NAGK, NANS, NAPB, NAPG, NARS1, NAXD, NCALD, NCEH1, NDRG1, NDUFAF2, NDUFAF7, NECAB2, NENF, NFU1, NHERF2, NHLRC2, NIPSNAP2, NIT2, NLRX1, NME1, NMNAT3, NMRAL1, NMRK1, NMT2, NNT, NPEPL1, NPLOC4, NQO1, NQO2, NRIP2, NRP2, NSF, NSFL1C, NSUN2, NT5C1A, NT5DC2, NUBPL, NUCB2, NUDCD1, NUDCD3, NUDT14, NUDT6, NUDT9, NUMB, OAS1, ODR4, OGFR, OPA1, OPLAH, OPTN, OSCP1, OXA1L, OXNAD1, P2RX7, PACSIN3, PAM16, PANK4, PANX1, PBXIP1, PCK2, PCP4L1, PCYT1A, PDE1C, PDF, PDIA4, PDK1, PDLIM4, PDXK, PEPD, PEX19, PEX6, PFAS, PFKL, PGAM5, PGM1, PGM2, PGM2L1, PGM3, PHYH, PIK3CD, PIP4K2A, PISD, PITPNC1, PITPNM3, PITRM1, PLA2G4C, PLCD1, PLCXD3, PLD2, PLEKHA2, PLEKHG5, PLGRKT, PLIN3, PLPP6, PLTP, PMM2, PNMA8A, PNMA8B, POMGNT2, POR, PPA1, PPA2, PPAT, PPFIBP2, PPID, PPIF, PPIL3, PPM1F, PPP1R12C, PPP1R14B, PPP1R16A, PPP2R5C, PPTC7, PRKCB, PRKCD, PRKCSH, PRKN, PSAT1, PSMB3, PSMD9, PSMF1, PTER, PTGR1, PTGR2, PTGS1, PVR, PYCR3, PYROXD2, QDPR, QNG1, QPCT, QPRT, QRSL1, QTMAN, RAB24, RAB37, RAB3C, RAB3D, RAP1GAP2, RASAL1, RBBP9, RBP1, RBSN, RCAN1, RCN1, RDH11, RDH13, RELL1, RETREG2, REXO2, RFK, RFT1, RFTN1, RGMA, RHOT2, RIC8A, RINT1, RMDN3, RNPEP, RPA1, RPE, RRM2B, RTCA, RTN4, RUFY1, RWDD1, S100A13, SAT2, SBSPON, SCFD2, SCLY, SCN4B, SCRG1, SCRIB, SCRN2, SCRN3, SDHAF4, SDR39U1, SEC13, SEC14L2, SEC14L3, SEC23A, SELENBP1, SEPTIN9, SERGEF, SERPINB9, SFXN3, SFXN4, SFXN5, SGSH, SH3GL3, SH3PXD2B, SHF, SHPK, SIRPA, SIRT3, SLC14A1, SLC1A4, SLC22A23, SLC25A12, SLC25A15, SLC25A26, SLC25A27, SLC25A29, SLC2A5, SLC33A1, SLC38A3, SLC44A2, SLC6A17, SLC75A1, SLC7A2, SLC7A8, SLK, SNCG, SNTB1, SNX32, SOD3, SORBS3, SORCS2, SPATA20, SPR, SPRYD4, SQOR, SRI, SRR, SRXN1, STAMBP, STARD5, STAT6, STING1, STON2, STXBP6, SULT4A1, SUMF2, SURF1, SUSD5, SVBP, SVIP, SWAP70, SYN3, SYNM, SYNPR, TAB1, TACC2, TALDO1, TAMM41, TANGO2, TAPBPL, TARS3, TBC1D17, TBC1D9B, TBCD, TCP11L1, TECPR1, TESC, TFAM, TFB1M, TGM2, TGOLN2, THEM6, THNSL2, THUMPD3, TICAM2, TIMCC, TIMM21, TIMM9, TK2, TMEM120A, TMEM132C, TMEM141, TMEM14C, TMEM160, TMEM163, TMEM245, TMEM63A, TMPRSS5, TMT1B, TNFAIP2, TNS3, TOM1L2, TOMM70, TP53I3, TPD52L1, TPD52L2, TPMT, TPRG1L, TRAF6, TRAPPC5, TREX1, TRIAP1, TRIM2, TRIM25, TRIM36, TRPM3, TRPV2, TSLIG1, TSPAN15, TSPAN9, TST, TSTD1, TTC27, TTC38, TTC39B, TTC5, TTLL12, TXN, TYMP, UAP1L1, UBASH3B, UCHL3, UFL1, ULK3, UMPS, UQCR10, USO1, USP47, VAC14, VAT1L, VKORC1, VPS13A, VSTM2B, VTA1, VWA7, VWA8, WARS2, WDR17, WDR41, WIPF3, WIPI2, WWOX, YOD1, ZDHHC20, ZFYVE21, ZMPSTE24, ZNF598
Column: 41588_2025_2291_MOESM3_ESM.xlsx-Table_S5-Unnamed_3; 41588_2025_2291_MOESM3_ESM.xlsx-Table_S23-Unnamed_4

Paper: PMC12425806 (part 2 of 6)
